Paper: PMC12135239
Gene lists read by software from the paper's tables and supplementary files (Rummagene). Names were converted to human gene symbols, whatever the organism studied; row order is not kept.

Column: 12967_2025_Article_6639.nxml-Table_1-Gene_Name
Genes (52): ACTBL2, AHNAK, AUTS2, CCT3, CCT4, CCT5, CCT7, CCT8, CNBP, CSNK2A2, DYRK1A, EFHD1, EMX1, ENAH, FAM117B, FAM53C, FBRS, FBRSL1, GLCCI1, HSPD1, IRS1, MITD1, NCOR2, NUP153, PACSIN3, PCGF5, PDLIM5, PFDN1, PFN2, PKP3, PLOD3, POM121C, PRDX4, PRPF8, RING1, RNF169, RNF2, RPL38, RPS17, RUVBL2, RYBP, SEC16A, SEC61A2, SF3B1, SH3D19, SNRNP200, STIP1, TCP1, TXNDC5, VASP, XRN1, ZNF703
